Source: Rummagene, which extracts columns of genes from supplementary tables. Genes are given as human symbols even where the study used another organism, and not in the table's order.

Genes (330): DNAJB9, IER2, PCTP, ARL4C, KCTD10, ATP5PF, AP2A1, RPL19, LMTK2, CBX7, ABHD4, RRBP1, CD48, GKAP1, ARHGAP35, C2CD4B, NFAT5, CTSH, RNASE6, TRMT61A, PDK1, B3GALT1, ST8SIA1, DNAJB2, DOCK5, RAB31, ECT2, MANF, ENPP2, HMGN2, EPOP, SPINK8, AMPD1, ATP1B1, CACNA2D1, IDH1, NBR1, HDAC4, CAP1, MEAK7, ACTL10, PPRC1, STK38, IL1R2, PHGDH, SLC35B3, SRGN, VCP, RNF114, SNX10, LARS2, SYTL2, RCAN3, TFAP2C, HIGD2A, WDR70, MESP2, IFI30, CD38, GLIS3, SIRT2, AP4E1, CDCA8, MOB3A, GCNT1, GSAP, ZNF268, ARSL, KIAA1217, UAP1, NETO2, SP110, CDH1, NEO1, TNFRSF4, NAT10, GSTM1, GET1, BICDL1, BIRC5, YY1, TMEM207, IL10RA, STK26, ASXL1, CORO2B, CMC1, RAB30, PSME2, BAAT, SERINC4, RND3, UTP14A, SELENOH, SLC35F2, ARL5A, HERC3, TSKS, MYRIP, UBE2L6, CASP7, EPSTI1, TLR6, JPH3, GATA1, DPM3, NKAPD1, KPNB1, KRT81, MIGA1, BCL2L1, CD93, AIDA, TSC22D1, RSU1, TRAPPC6B, CREM, PANK1, GPC1, TTBK1, WDHD1, NIBAN1, IFI44L, SDC4, HSPA5, FABP12, VCF1, SCGB3A1, ZNF300, B4GALT4, ARAP2, ERICH3, CTSE, MOK, RNF125, GTPBP2, ZFYVE19, CASP3, MSANTD4, ICOS, HSPD1, PTP4A3, PLIN3, GPT2, ST14, VPS26A, RSL1D1, EPB41L3, KYAT3, SLA, VIPR1, CCND2, NFIX, ENTPD1, PRKAB2, CEACAM4, PRR14, IPMK, IZUMO4, PRR13, KIF15, FAU, CLOCK, RASL11B, NHLH1, PRCP, TRPM7, HSPA14, FXR2, PRR3, ACTG2, BAMBI, PAQR3, PRDX6, TRIM14, RAD51, HMOX1, SOCS3, SMTNL2, STAT1, ZNF573, AGO1, CD80, FHL1, SIPA1L3, CTSZ, SIX6, PHF23, TMEM86B, ATP11A, ANG, ANKRD28, ZC3H13, ZNF280C, TENM1, PDPK1, FBXO5, LSM4, PER3, DDIT4, IFIT1, ARHGEF19, BTN1A1, C11orf87, GGH, PLPP1, ZAN, RNASEH2B, VPS16, NMS, HOXA10, ZFC3H1, AQP12A, LANCL2, LRRN4CL, GLIPR1, ZNF287, APOL6, SPINK2, PLK3, SERPINB9, AKAP8, CD72, RPS6KA2, BTG2, SMAP1, GABRA2, ALX4, INPP1, TSHZ1, IL23R, SPC24, GLRX, RAD1, PRNP, ZFP14, ARHGEF1, CSF3R, UBASH3B, ARHGAP29, LDB1, SPSB3, ADH1B, RABGAP1, CYP7B1, AGFG1, RPLP0, MCAM, PELI1, CAP2, IQSEC1, EOMES, PLAGL1, GLRX2, GRK2, FURIN, TRIM59, NOP53, GMIP, RFWD3, SMAD3, VPS35, CEP95, TUBB1, AQP4, S100A16, RREB1, SIGLEC10, STK40, CDKN1A, PLAG1, MTCP1, PDCD4, BMP6, HAUS1, RANGRF, HIC1, TRIM68, DIDO1, DDX60, CBR3, FADS3, GMPR2, GNMT, SLC41A1, ERO1A, IRGM, NME1, LGALS3, BORCS6, VPS11, GTF3C1, VAMP4, RTCB, ST7L, PHTF2, BMP7, UNC13C, MBNL2, JPT2, CIB4, CCDC117, CD177, AP3M1, SHLD1, CHD2, TMEM74B, RAB40B, ID1, WFIKKN2, VIM, HPGDS, BMP8A, ALDH1A2, TTC19, B3GNT2, WTAP, ANO8, BCL2L10, CNBP, IRF7, INPP5B, CEP89, ADIPOR2, NDRG3, SLC35B1, RNF166, ELOVL6, CCSER2, OPRL1
Column: 41467_2021_22975_MOESM7_ESM.xlsx-4_Genesets_used-Unnamed_24
Caption: the core eTreg cell genes, including BATF, CCND2, CCR8, TNFRSF18, and VDR, (Supplementary Data **4**)  Supplementary Data 4

Genes (336): EHD4, POLR2B, CS, VDR, BDH1, INCENP, EID2, JMJD6, TGFBR3, SLC43A3, GBP7, RNASE6, F2RL3, PATJ, MECR, UBP1, GRAMD1C, PMM1, RNASE3, AKR1E2, FOXB1, ZNF768, DYNC2I1, WDR26, ZFP82, YY1, ZNRF2, TMEM18, CHMP1A, EOMES, ASB6, PLEKHF1, MGAT4B, WNT8B, LRRN4, CLDN6, RAPH1, BRSK2, PRAMEF12, ZNF260, PCLO, CEP55, AKTIP, ARFIP2, PLA2G12A, ING4, PLAGL1, PLEC, TIMELESS, TDRP, UBLCP1, ADARB1, SRI, NFIA, KIZ, MAP4K3, H4C11, PLCB3, YPEL5, HIKESHI, CXCL14, RHOG, SLPI, CCNB1IP1, MUC5B, FRMD4A, CSRNP1, SNX10, ADCY3, TPST1, PSMB6, CENPF, KLHL6, PROP1, BCL2L11, CDC6, IKZF5, MTMR14, IGF1, FBXW9, FGR, ATP8A1, USF2, CHAD, MRPL46, EIF4EBP1, SYNE1, RNASEH2B, DDX6, OR1E1, HLA-G, INPPL1, KLF1, CPNE8, CATSPERG, ITGAV, IFIT1, SGK1, NRGN, ATP6V0A1, KLF10, GZMK, MAGI1, HEXIM1, OASL, ARSJ, ABLIM1, ITGB7, LHX6, ATP5F1E, USP43, KIF3C, TCF21, NGLY1, SDC4, KAT2A, ZRANB1, UAP1, PCGF1, C12orf57, LYNX1, YIPF1, CYSLTR2, TUBB4A, TIAL1, SRP9, HLCS, UGT2B4, SLC39A14, DCAF11, MPHOSPH6, CACNA1F, MTX3, TPGS2, TMED5, TPI1, MINDY4, DMXL2, TEN1, CEP19, RMND5A, AIMP2, CDCA3, CD93, GUCD1, HOXC4, RAB35, ARL5A, CHD3, ZBTB9, OAT, MTX1, ASL, INO80C, ADGRD1, MYO1G, THEMIS, ZNF200, BTG2, ASB12, BBS2, MTMR4, LRRC23, NDEL1, FNTB, SS18L2, CCL4, ECSIT, IL1R1, ACTR6, MLXIPL, RPL28, HPS6, IKZF4, MCM3, ERN1, IRF4, PSMB9, WNT5A, RPL35A, UNG, HSPA5, PES1, ARHGAP5, FAM110A, MAGEH1, ZFP69, DYNLL1, PRDM1, HTATIP2, WNK3, AR, IFRD1, SMARCC2, PLPP1, ZFP90, GLUL, IFITM1, FOXP1, LCOR, SELENOK, BAG2, RITA1, BCL2, IL2RB, PANX1, PAICS, KMT2D, ARHGAP15, LY6D, LCP2, SPINT2, PA2G4, RAD52, KYAT3, CUL1, NUDT6, NGFR, IFI44, HSD17B7, MIB1, CYTH4, SLC30A1, BCOR, PRSS12, BZW2, PIP5K1B, TRA2B, GNG12, GNG11, CD69, PRICKLE3, ZNF239, AKAP3, CALML4, ADIPOR2, SMS, METTL16, CRLF3, FCGR3A, BBS5, NUF2, GBP1, GGCT, LRRC20, CTSC, CCT4, GZMB, DYNC1H1, AMPD2, RMP64, RNF114, PRG4, CDK5RAP1, IL33R, ERG28, B3GNT6, GNGT2, ROBO1, COXFA4, KLRG1, EFCAB3, SFRP2, CDC42SE1, PITPNM1, MXD1, NAPEPLD, DNAAF10, MBLAC2, MAN2B1, LPAR1, FGF16, PPM1L, ZNF285, MYL6B, C5orf63, ZBED6, CLIC4, RAB5B, PRR13, NCF4, TLR2, HLA-C, ARHGAP35, PTGER4, GBP4, TUBB2A, NT5DC1, SEMA4A, RUNDC3B, SEMA3G, NHP2, TSPAN14, H2AC4, GSTO1, RASSF4, GMPPB, F2R, GET3, CSRNP2, KLF13, EPC1, CTNS, COX16, SRP68, GPD1, UBAC1, ALG12, HDAC10, RNF144B, AP1M1, CYB561, NCOR2, PRKD3, HLA-E, SLC38A6, PLXNC1, NBEA, AICDA, HS3ST3B1, KRTAP11-1, ATP10A, LAIR1, VPS37B, CD226, TFDP1, SLC60A2, CD44, DUSP14, PACS1, MX1, ST8SIA3, FAM13B, CYYR1, RFX1, TMEM116
Column: 41467_2021_22975_MOESM7_ESM.xlsx-4_Genesets_used-Unnamed_25
Caption: the core eTreg cell genes, including BATF, CCND2, CCR8, TNFRSF18, and VDR, (Supplementary Data **4**)  Supplementary Data 4

Genes (337): FBXO41, VAMP1, NFXL1, IPO8, LMO1, UBXN2A, PLA2G7, PARP12, SCNM1, FAM120AOS, HOXD4, GAL, CPTP, ADTRP, KRT71, FOXO1, ASB12, PDHA2, SCG5, PHGDH, GABRG2, FBXW9, SLC11A2, UBE3B, HMGB2, PRKCA, MRC1, CRTAM, SPC24, LPAR1, RSAD1, ATP1A1, THAP1, RESF1, PRKDC, PSMC2, CYB5B, INHBB, PLEKHA2, HMGB4, SCYL2, RPL30, LMNB2, TCTA, ZSCAN9, ZNF277, MVD, IL17RB, TPCN1, MAPKAPK2, ERGIC3, ARL4C, CH25H, CSRP2, PRSS12, CYP2D6, JADE1, KLK4, LAIR2, CHRNA5, CHMP7, KRT8, AGFG2, KIFC1, SP110, NCF1, CAMK4, ATP7A, KDM7A, ITM2C, MTHFD2, PERP, EPC1, FLT3LG, NRN1, DNAH11, TCF7, TTC14, RTL8B, RSPRY1, LHX2, ARL4A, WNT11, TUBB6, MS4A7, MX2, LRIG1, GIT2, IL11, SDC2, ASB4, CFLAR, TMEM154, SHMT1, XAF1, FAM50A, FLT4, XCL1, ARHGEF19, FOXJ3, RASGRP4, ZAN, CCL13, PLAGL1, DBI, SART3, NEK7, YIPF5, CEP170, NEURL2, OASL, GML, PATJ, VCPIP1, PRR14, TNFRSF14, SDCBP2, GPHN, TMEM81, PPP2R2B, UHRF1, SNX10, TYMS, AP3M1, HCN1, LRRC8E, GGPS1, NOTCH2, RSPH3, GPSM1, MRPL18, PARK7, BCL2, RANBP17, KLHL7, BLVRB, ASIC1, ATP6V1C1, NAA10, SCAMP1, FHIP2B, KLF3, DPY19L3, STEAP1B, FPGT, HSF1, MYPOP, YPEL2, GIMAP7, DHX40, NT5E, SEC11C, MBNL1, FUBP3, FGD6, IL4, ALS2, MED20, PTMS, BARD1, GNAZ, PPP1CA, ALOX15B, MARCKS, PITX2, VLDLR, EPB41L5, AKAP1, ATP13A5, GSG1L, RND3, RBM43, SULT6B1, SEMA4F, CENPS, TBC1D22B, RORA, LONP1, ABHD17B, IMPDH2, AMACR, C1QL4, ROPN1L, CDH1, SPMIP6, MED11, SATB1, PAOX, MYADM, HELZ, CYB561D2, TGM2, ZNF644, GSTT1, F2, SORL1, TMEM14A, TGFA, ARID5B, PTK2, BCORL1, XPO4, DSTYK, WDHD1, RAD9A, DKC1, ANO6, ANGPT4, BLM, FCGR2B, BUB1B, ATOH7, RNF114, CD84, SLC25A20, NDUFA6, TMEM143, RBMS3, DPEP2, GRAMD2B, MTDH, PRKD3, HDAC1, POP1, TCN2, UCK1, GATAD1, RRP12, YIPF2, LRRC61, ARHGAP29, MAP1LC3A, SOCS3, ZSWIM7, ANTXR2, CD83, ABHD14A, PKHD1L1, GLT8D2, MRPL48, HEMGN, IL7, GOT2, IGFLR1, UGP2, ITIH5, AKNA, OSGEPL1, GUCD1, DHFR, RBCK1, NCOR2, GCSH, GPSM3, IRF8, CABLES1, TMED8, IRF4, RYR1, ETV3, CERK, PRPF40B, C19orf38, PHLPP2, RBM24, ZBTB40, SLC26A11, ITPR3, AKAP7, C1QB, GFAP, FAM110C, DHX57, HDAC5, RAB31, KLC1, CDCA7L, ZFP62, NAXE, PAM, RRAGD, BET1, PBK, RCL1, RAP2A, WDFY2, SAMSN1, PDE8A, KIF11, CHST2, TENT5A, SHC3, RILPL2, TAMM41, SOX4, TMX4, PNMT, MTERF1, ZXDC, CEP97, WDR45, CD274, DNPH1, CYB5R1, LGI2, ITGAE, CHD7, DCP1B, ISCU, LIX1L, MAP2K6, TLE3, ARHGAP5, NAP1L4, CD300A, PNPLA8, NFKB2, PRG4, TSC22D1, SNX29, LARS2, TUBB2A, DIAPH1, FOXK2, FGFR3, SPECC1, SESN1, IRF1, DHX37, DNAI4, BMAL1, CITED2, DPYS, SLC22A15, GRK2, CADM1, CXCL2
Column: 41467_2021_22975_MOESM7_ESM.xlsx-4_Genesets_used-Unnamed_26
Caption: the core eTreg cell genes, including BATF, CCND2, CCR8, TNFRSF18, and VDR, (Supplementary Data **4**)  Supplementary Data 4

Genes (337): LAMC1, SEMA4F, ACVRL1, EPSTI1, ECHDC3, SLC46A3, HLA-F, TMEM200A, ACSS1, SPRYD3, TMCO6, PERP, GPX1, HIVEP3, STXBP4, CERS6, RPGR, PCP4, ZBTB6, SEC22C, DENND2D, PALM2AKAP2, NKTR, BIRC2, B3GALT4, CDC20, LY75, ENG, CAPN2, SMARCC1, C1QTNF12, NGF, SSBP2, RPS5, PHYHD1, HDAC7, EZR, BFSP2, METTL16, YY1, CYBC1, VOPP1, LPCAT1, CNKSR3, TCIRG1, TMEM9B, TAMALIN, ROPN1L, CAPZB, LRRC32, LIMS4, GPLD1, CDC25C, COASY, PLA2G1B, KCTD18, NMB, MCAM, TMPRSS4, PFAS, SYNGR2, ATP1B3, CHST10, LRCH2, NME3, GABRQ, GTPBP2, CENPL, ANK1, NAP1L4, RPL19, ACP5, MFAP3L, GSTK1, SAA2, DUOX1, ACP3, CAPNS1, TANK, DDIT3, TBC1D4, IFIT2, CFDP1, CLDN14, SGO1, ARF3, IMP3, SLC6A6, NEIL3, BAHD1, ASB4, CEMIP2, ATP6AP2, CCL1, PPP2R5E, NKX2-1, TMEM229B, GTF2H4, CDCA3, UQCRH, AHDC1, N4BP1, ZNF71, LGALS12, CCL2, MED10, SAMD9, JAG1, ARIH1, NARS1, CACNB2, TRIP13, PIGR, ALDH3B1, NUDT21, RSAD1, INTS13, DNAAF1, GLT8D1, HBS1L, MRPS11, CHCHD10, LONP2, TTC3, NEDD4, DCLK2, ERN1, ZNF101, HPD, MYO10, STK10, HNMT, ATP6V1G2, LGALS8, STIL, CGRRF1, TMEM63A, GRM5, KIF1B, RNF157, DDIT4, FAM184A, KCTD12, ITGA1, GPR39, ARL5B, CLEC2B, CLSPN, MYO9B, TNS3, APPL2, NXPE3, P2RY6, INSIG1, WARS1, SLC25A25, CEBPA, COL1A2, CDK4, DDX60, HERC5, CHIC2, YBX3, APOBEC3B, STK38, MLKL, CASP1, ARHGAP21, SLC13A3, LFNG, CHMP1A, GSDMD, FCRLA, HSD11B2, C6orf62, PRSS41, AAK1, IFI6, GRWD1, LNPK, NDST1, TSPAN13, GADD45B, PTPN7, MDM2, LAG3, PIM1, ABI2, TRPS1, S100A10, GATAD2B, CALHM1, B3GALT2, WSB2, HLF, CD83, AASS, KCNK5, TACC3, EPHX1, CLPP, PDE4A, DRC1, TFPI, TCEAL9, MMP24, SLC9B2, IL6R, CDA, TNFSF8, NUDT22, ARHGEF19, TPH1, ZNF433, BTLA, PLA2G5, SLC6A16, HDAC1, P4HA2, BRCA1, GINS2, PAM, CTSA, REXO2, TUBA1A, ZDHHC23, SLC16A6, AKR7A2, DOHH, EIF5B, SAXO6, CARD11, BTG1, PWP2, ACY3, TACC2, SMC4, PSMD12, GPR83, ASCL3, DAPP1, TRIM34, STARD13, DPP4, DUSP4, KLF2, CRYM, RHBDD3, GET1, PSMC3IP, SIAE, TOMM70, CEP68, DIP2B, NIBAN1, PARD6G, DCAF8, SYNRG, YPEL2, FAM107B, CASP8, RHBDD2, ADAM12, NFKBIA, CCDC82, SSMEM1, MRNIP, RAB5IF, ENO4, SERPINI1, POLA1, CRMP1, PMAIP1, SLC35A5, SSRP1, TESPA1, MAGED2, ZC3H6, TMT1A, ANKRD11, WDR74, TMEM131L, FOXM1, SRGAP3, HERPUD2, CXCL13, KBTBD11, PKD2, POLG2, SPATA2, UTS2B, ATRN, POP7, SLC25A17, BTF3L4, OSBPL3, MCU, MKLN1, STPG3, VASH1, PSD3, SMOX, ANKRD55, TP53INP1, KLHL12, TCF4, PRR5L, ICOS, GPR161, NFRKB, ISG20L2, ITIH2, TEKT5, RFC5, BHLHE40, OTUD1, ZNF638, GGT5, CDKN1B, CXCR6, CSNK1D, SLC16A10, HACD1, SLFN5, CCDC25, AP2A1, CSTF2, ZSCAN26, COMMD3, PLCD4, STK4, ACADL, RRAGD, TNFAIP3, SLC26A3, ZNF268, RNF19B
Column: 41467_2021_22975_MOESM7_ESM.xlsx-4_Genesets_used-Unnamed_27
Caption: the core eTreg cell genes, including BATF, CCND2, CCR8, TNFRSF18, and VDR, (Supplementary Data **4**)  Supplementary Data 4

Genes (335): NECAB3, FMNL3, SPIN1, TMED4, CDKN1B, PEX5, TRAF3, CLEC11A, PRR27, KIF14, KCNH4, IRGM, PPM1K, CLU, CHMP2A, DTNA, SLC9A9, RBM14, ELF2, BMP1, PRKACA, MS4A1, GRINA, CDC45, CCL4, IMPDH1, SNAPC5, ECHDC3, PHLDA1, PELI1, DNAH9, MESP2, LCAT, DNAAF10, CEP97, SLC20A1, CYFIP2, RNF20, CRYGS, HYAL2, CHST15, GPN3, KLF7, ARL4A, EOLA1, LEF1, BHLHE40, GRK6, KCNK9, PSMB4, HAUS1, MAP3K5, DHRS7B, TLE2, METTL21C, YPEL5, EIF2S3, CNGA1, CPA5, CUEDC1, JMJD8, IL4, NFKB1, TMEM25, TENT5A, PRKACB, PRIM2, PGK1, ZNF275, RING1, IGF1R, MARCO, AHR, DAP, CACNA2D3, UBE2F, BLM, CENPQ, ATP1B1, IL2, MISFA, PPP1R3C, MLX, PRRC2C, UTP11, GABRE, ADCY7, CCN2, FGF5, ANTKMT, HSPD1, SFSWAP, PLXDC2, VCP, UBE2C, ONECUT1, LUC7L3, ACP5, FAM117B, GOLGA7, TTPA, CADM1, SHTN1, LONRF3, PTPRJ, PBDC1, CEP19, ADAM12, TRAFD1, CCN6, ALDH18A1, DNAH8, TNFSF9, DUSP4, ADAM9, S100A6, ID2, RTRAF, CCDC159, RHBDD2, ZNF652, VAMP3, KRT10, SYNGR2, UXT, OPA1, OAS1, TRIM3, ARMCX6, IFI16, ARHGAP24, NPEPL1, PJA1, FANCD2, THADA, SPICE1, IL1R1, RAB37, ZNF594, ISG15, IL21R, SARDH, STRN, DSCC1, LPIN1, SVIL, ARHGAP35, NEK11, CCR6, VMA22, MPPED2, MAPK1, HLX, DDX60, MYO1E, ASCL3, TMEM140, MGST2, MGST1, MGA, H2AB1, GNG2, CDT1, CD48, EEF1AKMT1, PPCDC, ING2, AKNA, F13B, CLEC2D, TRAK2, BAALC, GNPTAB, CNP, ANKRD35, SORBS1, CHSY1, ANKS4B, SACK1F, STOML2, ORC6, PBK, PLEKHA2, MLANA, MTFR2, TNFRSF9, RTN4R, GATA3, ASF1A, TCEAL8, SRSF7, IL18R1, RPL10A, ACOT8, NKIRAS1, TAMM41, ZSCAN9, CPSF3, FAM20A, SPATA31H1, RIT1, CREM, STARD7, AEBP2, F13A1, BTLA, EIF2B4, WWP1, HLA-B, TGFBR1, SLC30A4, RBMXL2, FBXO32, TSSK3, C2CD4A, DNAJA3, CACNG8, MKI67, MCAT, NEU3, USO1, SLC35D1, ZNHIT6, CISH, SLAMF1, EFNA5, GLIPR2, SLBP, GZMB, GABARAP, ZNF142, KCNC2, CHMP1B, PLAAT1, VAT1, CSF1R, ZNF770, CRADD, EGR2, IGFBP4, VPS54, TCF21, NFE2L2, PLIN2, DTL, CEP20, MDM4, SLC19A1, MCM4, MDM2, SMC2, BBOX1, MTERF4, COL10A1, RENBP, FLVCR2, CTTNBP2NL, SEPTIN8, ADAM17, WNK4, DLEC1, GZMA, UHRF1, RPA1, CRIPTO, ORC4, ISOC1, ID1, WHAMM, HMGA1, KRT72, PLEKHA1, H6PD, ABCB6, SCARA3, CCNG1, WDSUB1, COL24A1, VMP1, TRIM5, AGGF1, ASIC1, ST3GAL2, PIK3CA, PARP14, PITPNM1, ANXA4, PIM2, NGDN, HYCC2, MAMDC4, KLF6, C1QB, CNIH4, TMEM258, GBP4, KANK2, RORA, CCR9, MPPE1, SLC22A7, TLR3, IRF7, DTX1, TAGLN, IL18BP, PRKCD, SDCBP2, ING4, AVL9, CCND2, ARIH1, IGFL3, RORC, CLPP, ABLIM1, GPR15, IL22RA2, GDAP1L1, GIMAP4, AGFG1, STMP1, RHBDL3, RHOT1, FBXO25, CEP164, PRPF38A, ARHGAP15, EFCAB14, LRIG1, ATP2A1, CDC27, HACD4, GARIN4, MX1
Column: 41467_2021_22975_MOESM7_ESM.xlsx-4_Genesets_used-Unnamed_28
Caption: the core eTreg cell genes, including BATF, CCND2, CCR8, TNFRSF18, and VDR, (Supplementary Data **4**)  Supplementary Data 4

Genes (328): SCD, MLH3, SLC30A4, H1-4, CLYBL, TBC1D10A, RILPL2, MAML2, PEX11A, IFI6, SAP30L, RARB, ZNF618, C1GALT1, EPB41, EIF3A, CERKL, OAS1, RPA3, IFITM3, GRAMD2B, AKAP8L, FUNDC2, RNF44, HK2, TBXA2R, ATAD3A, KATNBL1, DLD, H2AC6, RCC1L, GSTO2, ITGAX, CTPS2, PRIM1, CKAP2, ZC3H12C, CORO2B, MANEA, RANBP1, POLG2, EEF1A1, ZNF597, DNAAF10, COQ2, ATG2B, ZBTB35, SLC9A6, USP40, BBS1, EI24, TSR2, ALDH7A1, FHOD3, ORC6, NCCRP1, TMEM221, IFT46, FUCA2, H2BC13, RBBP9, KIT, GLIS3, GGT5, CASQ1, CFAP100, RIPOR2, MT1G, ZNF341, SLC41A2, MLF1, CASP8, CREB1, CTDNEP1, SACK1G, NPY5R, MTFR2, BLOC1S2, HLF, TMEM40, ITM2B, ZNFX1, MPP4, PDK3, ERGIC1, SNCB, PELI1, CEACAM16, STRN, GIPC3, HDAC1, IPO11, FAM171A1, SLC16A6, ARSJ, NFIL3, UQCRFS1, PROX2, RAF1, HLA-C, NKX2-1, KIAA0586, MYO15A, STRADB, P2RX7, CDC34, BCL9L, SEMA4D, ERCC6L, IFIH1, BCL3, TCF7, CHCHD3, APOL2, CTSA, ZFP36L1, ZFP36, RAB15, FSCN1, MC5R, KCNV1, GALK1, CNPPD1, BLZF1, RNF32, IL21R, IRF5, ACSS2, MOSMO, SLC25A14, TMED1, CNKSR3, SYTL2, PDLIM4, SMN1, MRTFB, GALM, GPD2, CYB5D2, LGALS1, ADPRH, RAB40B, HOXA7, DIRAS3, STMN3, AFG3L2, BACE2, MYEOV, RRAD, NCAPG, CSK, HAUS7, BICRA, MAN1A1, GFOD1, PRR5L, IFI30, GOLT1A, RAB30, DENND5A, RNF38, BBS7, ATP8B2, EEIG1, RTL8C, STMN1, SPSB1, ADA, TBC1D22B, BAIAP3, FXR2, GALC, HBS1L, DARS2, IL2, AUH, KCNIP3, IFRD1, PPM1D, LHPP, DNAJC28, EYA1, RNF114, ID3, EP300, CD320, NAF1, IFIT2, PTGER4, PKP4, SCAF4, TSC22D1, PGP, MTARC1, PKIG, SLC5A12, DPP7, AP1M1, NELFA, PCBP2, TNFAIP8, SHC1, NEDD9, SPATA6, DCLRE1A, IFNG, RCN1, ATP10D, TNFRSF1B, UTS2B, SPARCL1, ARHGEF19, IRF6, EIF3F, C1orf53, RHOC, BPGM, TGM2, ABTB3, FBXO10, FZD2, CDK9, GFPT1, IGLL1, ARSA, FH, IST1, UBD, RPS25, SLC25A12, SYNC, ALDH1B1, KDM6B, NTHL1, TEX9, WIPF2, MTMR10, MYO1F, NEIL1, PALLD, LRRC59, HLA-B, IL1R2, OTUD5, ASPH, TRPV4, PXN, ACKR2, MAML1, UBE2E2, TTC17, RPS6KB1, ARL5A, SLCO4A1, ICAM1, DLGAP5, LYPLAL1, CLN5, CALM3, CIP2A, SLC35F2, TMEM176B, SMAD1, CISH, NT5C2, LGR4, SYNPO, SKIL, SELENOP, ABCD3, TMOD3, DUSP4, CAPN2, YIF1B, DCAF12, ZSCAN26, FGL2, CERS5, DLAT, NAP1L4, CD28, TRAK1, CERK, SP6, PDZK1, GZMA, PPM1L, ARL4A, SOCS2, MLLT11, SECISBP2L, CAVIN2, BTC, CAMK2D, IZUMO1R, MAGI2, KCNH1, LMCD1, C2orf80, FNTA, MMS22L, PAQR3, UNC13D, CCDC107, DRAM1, HNMT, EHBP1, PAN2, SLAMF1, TPH2, TBC1D8, NFKBIZ, PNKP, GGNBP2, ARHGEF16, SEPTIN2, CYP4V2, CFAP251, PSMB6, POLB, ZNF397, ABCA5, WDR91, ADAMDEC1, POMP, RPS5, SELENOH, STX11
Column: 41467_2021_22975_MOESM7_ESM.xlsx-4_Genesets_used-Unnamed_29
Caption: the core eTreg cell genes, including BATF, CCND2, CCR8, TNFRSF18, and VDR, (Supplementary Data **4**)  Supplementary Data 4

Genes (338): SH3GL1, HMBS, LRR1, HLA-DPB1, RUFY1, SERPINA10, ASTN1, DCUN1D4, LIX1L, DUSP2, ABCA1, AP1AR, USP43, LYPD6B, SLC16A5, RNF44, IKZF2, CARD16, FYN, CKAP2L, SYPL1, PTRH1, CNP, DPP6, TSEN15, GRM4, THBD, CEACAM4, METTL23, CNNM3, ARSJ, NDUFA12, GPRIN1, MYLIP, AVIL, ASB15, GPNMB, ZNF239, HIBCH, ARAP1, WIPF2, CHD9, MIPOL1, SLC41A2, DIP2C, CFD, IKZF4, PAX7, PIK3AP1, ZDHHC2, WDR13, NME6, AGPAT5, ZC3H12A, STAG3, TTC39C, CD177, ESD, NEFH, GPR18, CALU, BRCA1, FXR1, TAP1, HSPA4L, PLA2G7, IL13, TNFRSF1B, C6orf136, SIDT1, DLX2, CNTN1, IFRD1, ACSL1, SQLE, TMEM151A, STAT1, FBXO2, SGK1, APOBEC2, INTU, SIRPA, PPA2, KDM8, AUTS2, ST3GAL4, ZNF14, UBE2Z, HAVCR1, ZMYND11, DAG1, SPATA31F1, SIAH2, ETNK1, TJP2, RNF43, SEC24D, SYNE4, KCNG1, BRAT1, SLC16A6, DERL3, DBP, ITM2B, CFAP36, PRG4, SFXN3, TMEM131, NDUFA10, LIN28A, CABP7, PCMTD2, FAM3C, ZBTB35, NAP1L1, RSAD2, DENND2D, USP12, TWIST1, TUBB4B, PLAU, GCNT1, PSMB9, SEC24A, BTG2, SLC35D2, TIGIT, RHOQ, MED13L, RPS6KA1, PLXDC1, PTPRZ1, LRP6, AP4E1, TRIP13, GGN, FAM120C, OSBP2, GNG12, TRIB1, F3, PUS1, GPR183, APBA2, AP3M1, TROAP, BUD23, PCBP1, SERPING1, ACD, ATP1B3, SPAST, SDC4, GAS2, COL4A4, NAA50, BLOC1S6, ATM, PYY, MCUB, CCL24, GTPBP1, SLAMF9, STARD10, ITM2C, SLC12A7, MUC13, ACOT9, PARN, INSL6, ZNF395, ERGIC3, S1PR4, ACP1, RBM47, DHRS7, R3HDM2, TNNT2, PRM2, ST7L, CYP27B1, DNAH12, IDH2, PDE4D, NUP50, MYD88, ZNF436, PMM1, DOK1, PRAP1, LMO7, RBM7, MYL4, CAPNS2, DUSP1, IDUA, HIPK1, AS3MT, TMEM63A, NAA10, PIGB, ZCCHC18, DUSP4, STAM, TMX4, GNA11, IL18, GNPTAB, NSUN3, PIK3R2, DNPH1, UGT2B17, MYO1G, CLOCK, SRSF8, NFATC3, FAM120AOS, TIMP1, C1orf174, CYSTM1, TSC22D4, BIRC5, RPE, CRISP2, PSME2, MLKL, MNT, NEB, TARP, CCNF, ERLIN1, RFLNB, WDR33, ZFP2, TEC, FERMT3, MRPL47, PIK3C2G, CHD2, USP34, ENC1, ZNF622, PLEKHA2, SSMEM1, SLC30A4, TAF12, FAM3B, ANKIB1, CDK16, RPL12, CHEK1, TEX38, SLC16A7, SMYD3, CEP170, IRF7, URB2, MIEN1, MAPK9, NFKB1, HLA-C, LIMS1, ABHD15, RNF19A, ALOX5, N4BP1, TTC24, USP18, BUB1, WDR19, AARS1, CD276, UFD1, EEF1B2, CDK10, MAU2, RAD1, C1QTNF9, FPGS, C9orf152, INPP1, LGALS1, AKAP5, CRTAM, TMEM158, GMCL1, LCLAT1, PLPP1, WDHD1, FGD6, DBF4, FARP1, SPOCK2, PTOV1, SLC25A28, CYTH3, CAV2, PLS1, ARL6IP1, PDK1, SECTM1, EIF1B, MYCT1, TRAM1, TDRP, PON3, DNAJC3, IFIH1, CRK, GAREM2, RNF128, L2HGDH, CDX4, KLHL12, CEP128, ZNF512, APOL4, MX1, PTCHD1, ATP1A4, DHX32, ANGPTL4, SLC9D1, TANC1, ARIH1, GINS1, SWAP70, TNFSF10, BCDIN3D, RIOX2, RPL10L, DDX39A, ATP2A2, TASOR2, FMC1, FOXG1, MRPS16, TYMP
Column: 41467_2021_22975_MOESM7_ESM.xlsx-4_Genesets_used-Unnamed_30
Caption: the core eTreg cell genes, including BATF, CCND2, CCR8, TNFRSF18, and VDR, (Supplementary Data **4**)  Supplementary Data 4

Genes (330): ATF2, CAMK1, BSPRY, ASB4, IRF3, SETD7, ART3, TRIM69, RCCD1, ZNF529, PFKFB3, C8orf58, RETSAT, CHSY1, CD24, PLSCR3, GRN, CLDN5, TUBB2A, FUCA2, OSBPL10, SHMT1, SDC4, KLHL21, INTS12, EVI5, TXNL4B, PRXL2C, FARS2, SPPL2A, IFI27, CNOT6L, MX1, RTP4, ZC2HC1C, ZSCAN29, HIVEP3, ELOVL6, ALOX15, HEBP1, CD83, TUBG2, ANXA2, SHMT2, MTM1, EEF2, AK5, ARL4C, ETS2, LPAR1, FRMD3, MYPOP, ILKAP, CORO2A, RMND1, TSLIG2, MAF1, SESN3, DENND5A, ZBTB32, CISD1, INSL6, SLC7A7, ODF4, PLAAT4, ZNF446, NUP107, ARHGAP29, RABGAP1, KY, CPNE5, CFLAR, CYP4B1, CLRN3, MPRIP, MYF6, OASL, LXN, SLCO4A1, GIMAP6, SELENOP, WARS1, P2RX7, IFIH1, FHL1, ZNF490, ITSN2, BIRC3, ANAPC13, PIM2, CRMP1, ART4, UFM1, CDK1, KLF13, IQGAP1, CD99, XKRX, POU2AF1, ZNF800, HSPA2, BCL11A, NDUFA1, ANKRD50, ITGB3, SPAG5, ARHGAP11A, IFIT2, CD200, RAD18, CREB3L2, MADCAM1, XIRP1, EIF3J, TENT5A, KIF22, ACADSB, BICDL1, TNIP1, GPX2, STT3B, TIMM17A, DMTN, BCORL1, KNTC1, PPP1R11, FOXN3, DAP, ZCCHC12, FARP1, CDKN1A, FRS2, ARHGAP5, MS4A7, EYA4, MCOLN2, TMEM51, GALNT11, BAGE3, HECW2, SOCS3, POLR1C, KLHL15, USP25, NCF1, PRR5L, C2CD4B, NFKBIE, ATP2B1, BEX2, C1QC, TAP1, DCXR, PHTF2, SAMHD1, FADS3, CHMP4B, NSG2, GPATCH4, YES1, GLRX, FUT7, PIGF, CALB2, ASAP2, IRGM, TSC22D2, CXCR6, HLA-DMB, SLC39A13, PARP12, PAPSS1, TMED5, RAPGEF4, MEFV, GTF3C1, HNRNPH1, PARP14, RNASE10, ABR, KLF6, RIMS4, PLPP1, MELK, PDRG1, TBX6, ATXN1L, ASGR1, SLFN12, PDE4B, SMOC1, CASP3, MIF4GD, GPR155, RRP1B, XYLT2, RGS2, ZMIZ2, TYW2, DOC2B, AP1AR, PPP1CC, PSMD5, SNF8, DYNLT3, MYO3A, ARHGAP30, MDFIC, LRRC61, CBX5, CCIN, METTL5, PRR15, SAMD4B, ITLN1, CCSAP, XBP1, CUTA, WNT9B, PIGA, TERF2IP, CDCA2, RPS6KB1, ACOT9, BBS4, EXTL2, HEMGN, RAB10, ARPC2, HSD17B8, GM2A, ANKRD16, TMEM258, ABRACL, BRINP2, TRAT1, RUNDC3B, CACTIN, GDF3, GFOD2, PLAGL1, CXCR5, SURF6, ZAP70, C8orf76, MSMB, YRDC, FBXL5, ADD2, ZBTB7B, SLC61A1, PLEKHG2, TSPAN15, TRIM46, GZMK, CCR8, PSMB8, GGA1, GEM, RNF216, ABCC1, BHLHE40, KMO, RIOX2, MPV17L, ZNF347, S1PR1, DAB2, TIAL1, VPREB1, CDH1, SLC49A4, CFAP184, CHD3, ANXA1, MAP4K1, CRISPLD2, DYRK2, RTF1, LYPLA1, MAP2K6, TPST2, CCNB2, MED20, DCAF16, TSHZ1, PPM1J, SRXN1, CAMK1D, DNAJB4, IFNGR2, USP1, CHURC1, GARIN3, PTPRT, GPAT4, UCN2, ADHFE1, ING1, F5, LSG1, TGFBR2, FGD6, ATP6AP1, TFRC, PLEKHA5, CHL1, HSPA12B, ZNF362, CYP4V2, GIMAP8, TMX1, RPP40, PALM2AKAP2, LPIN2, ST8SIA1, CIP2A, RAC2, ITK, CH25H, YWHAE, POC1A, UBR5, MCUB, KIF15, PLXDC2, TBC1D19, ABI3, IFITM1, CYB5B
Column: 41467_2021_22975_MOESM7_ESM.xlsx-4_Genesets_used-Unnamed_31
Caption: the core eTreg cell genes, including BATF, CCND2, CCR8, TNFRSF18, and VDR, (Supplementary Data **4**)  Supplementary Data 4

Genes (328): UBL7, CFDP1, DEDD2, BUB1, HPCAL1, TEX2, SLC22A12, ELK1, LGALS8, CRYGN, FAM111B, NR4A1, ISM1, HTRA1, MRPL42, ADGRL1, IL36R, PLP2, TESC, PARM1, C5orf34, OSR1, CISH, IL6ST, NMNAT1, FIGLA, NR2C2, KLF2, NCF1, ELF1, SLC27A1, SLC25A28, ALDH2, TBX21, ISY1, STARD3, ELOVL6, IRGM, ATF6B, TRANK1, F5, USP31, FLOT1, KIF26B, OCLN, SCYL3, PCBP2, PDK1, MEGF9, MYRIP, DNAJB9, FOS, SNX2, NRM, SH3TC1, HSD17B8, VPS28, RPRML, HOOK3, GPR174, CHN2, CREM, IKBKB, MAGEH1, ADORA2A, APBB1, ST6GALNAC2, SPNS3, LEF1, EPB41L4A, MRPS24, PLAAT5, PRC1, PMCH, CNOT6L, ATP6V0C, AFF1, RAB29, AVEN, CFAP36, LAMB2, F8A1, CASP4, GADD45B, ARL3, FBP1, CD209, METTL27, NRK, ITGB5, ASB15, SCD, BAK1, IL11RA, EXPH5, RAP1GDS1, DENND2D, ECI2, ARK2C, SLC71A1, ZIC1, VTI1B, GSN, NAV2, ZBTB45, C3AR1, PSMB2, MXD1, GBA1, DHCR24, FOXN2, DNAJB12, CRELD2, SLC39A6, NOTO, MAP2K3, PIK3AP1, GSDMA, MTCL1, WASHC3, NIN, HBP1, HBB, JAZF1, AARS1, GAST, PSMB10, PACRG, NLRP1, GTF3C6, ARHGAP20, TKFC, AP3B2, TSSK4, TMEM106C, IL10RB, CARMIL1, SDC1, SP100, SCRN3, IRF7, TRIM13, TUBB6, RBM5, PRIM1, RAD50, LRP12, ACSL3, CCT3, MCTP1, RCN1, PSMA4, GPR68, ING3, CLMB, PLCB4, ATXN3L, LCAT, SETX, LAS1L, GMNN, ARL4C, TMEM222, DZIP1, C11orf68, CDV3, CACNA1G, COQ10B, CCN6, LAMP2, PIP5K1C, TGIF2, IGFBP6, SMAP2, MIMS1, EEF2, CECR2, GPRASP2, MAN2C1, CRY1, CALU, GSTM3, HLA-C, IFT22, ECSIT, PRKD2, DPH5, BCL11B, STEAP3, C1orf35, SKA3, TMEM256, CCDC180, ZDHHC8, AQP3, RTL8C, IFI35, VAV3, PELI1, TXNL4A, BASP1, BTN3A3, BAGE5, CABLES2, WDFY1, TGFBI, TMEM214, GREM2, PTPRB, FFAR2, CASP1, R3HDM2, RPP25L, RNF149, TOX, TYMS, PSTPIP2, UCHL1, PRKCD, ECM1, IK, DOCK1, MYO3B, PRICKLE3, TYMP, TDRD7, TMC6, PKD2, PGAM5, TDRP, MRPS23, PTBP1, MYO1H, KIF13A, GM2A, EIF3F, VCPIP1, NCKAP5, TGM2, SLC16A8, CRB3, FYTTD1, HORMAD1, PTGER4, XPO6, ANKRD7, AARSD1, IKZF2, TMPRSS4, TIAM1, SEC14L6, CACNA1C, FRMD6, RGS1, ATP5F1C, EID2B, ZDHHC23, SOD3, LASP1, RRM1, DNAJB8, TSC22D3, SMIM19, IFNGR1, HEY2, HK1, CTSF, PIWIL2, TBCEL, TNIK, MTDH, KLF3, EIF2D, DUSP6, GNAQ, LPXN, SNX12, PADI2, TLR7, THEMIS, CXCL10, EMSY, ARHGAP35, ZBTB20, UXS1, EEFSEC, PRMT9, ASF1B, PIGZ, WDR44, NUP88, HSD17B4, DNAAF10, PRF1, FIGNL1, ZNF507, RFK, ODF2, PRCP, NUBP1, KPNA4, LTB, HJURP, G3BP1, MYLK3, CDH9, ALDH1A2, MECR, SESN1, ACTR2, KGD4, UBE2L3, TCIRG1, MIX23, PSMB9, ECT2, UGT2B17, VCAM1, EGR3, KYNU, FUT8, DSG2, ITIH5, NAB1, SLC10A2, ANKRD13A, CAPG, DHX58
Column: 41467_2021_22975_MOESM7_ESM.xlsx-4_Genesets_used-Unnamed_32
Caption: the core eTreg cell genes, including BATF, CCND2, CCR8, TNFRSF18, and VDR, (Supplementary Data **4**)  Supplementary Data 4

Genes (338): CASP4, BET1, USP18, RNF146, PTS, CLEC4E, LRG1, CES5A, SPRY1, KIAA0319, ENTPD5, NBN, RELB, SLCO4A1, ASCL3, TMEM9, CCNI, CENPQ, GPR179, MTX2, CEBPZ, UBE2E2, CNPY4, MCEE, MMP10, ZDHHC15, SMPD1, EPB42, KAT2B, ABCB6, ERAP1, FAM149A, LIPN, NUP43, AKAP12, IL1RN, CCR7, ZNF682, DIDO1, ACTN3, NCAPD3, PKN3, PGLYRP1, RNASE10, CPNE4, HLA-E, CCT8, IFIT1, TNKS2, CCS, ORMDL3, KLF2, KCNC3, SLC25A40, MXD1, HSD3B7, PLA2G4A, TNS1, ZNF526, HEMK1, CAPZB, HPCAL1, NUDT16L1, ACSL1, UXS1, TIPE2, MTA3, PAQR7, LMO1, RYR1, ZNRF3, CD5, PPP2R3A, MTHFD1, NLRC3, SMC4, LAMB2, ADAM9, NAGPA, MGAT4A, IFIT3, CTLA4, SYTL3, PURB, IMMP2L, HSD17B11, TMEM106A, WDR13, BSDC1, CYP2S1, CXCL3, CFLAR, RNF187, PCLAF, SH3D19, MIDEAS, PALLD, NXPE4, ZDHHC9, FGF9, DNAJB9, NDUFA9, DHRS11, EIF3E, INTS7, ADD1, VCPIP1, AVPR1A, PMFBP1, GNB4, RTP1, UTP11, HMGB2, ARF1, LMTK2, TEX38, PAPOLG, CENPK, LANCL3, PRKCA, SPMIP2, AQP8, RRAGD, CACNB2, SIGLEC1, TRNP1, RTN4RL1, SGPP2, BMPER, CXCL2, SLC22A3, ZCCHC13, DLD, TPI1, EVI2A, TPM3, CXCR5, BDNF, ALDH7A1, GNB5, MRGPRF, ARHGAP29, ATR, GZMB, CEP55, RAP1GAP2, BUD31, PLXNA1, CCDC6, ICMT, PRKD1, CPB1, PHC1, MGA, ATP6V1G3, GPLD1, NUBP1, PLEC, BCL6, CXCR6, B4GALT1, SUCLG1, PROB1, MPDU1, ADAM8, PTGS1, NOP16, GRAMD4, NOBOX, NSMCE2, COX17, FAM171A1, CD200, NKTR, RTKN2, ATRNL1, TAPT1, H2BC18, CPEB1, PSMB10, MAP3K14, OAS1, PCMT1, FAM177A1, CISH, AP3M1, CIRSR, ZSWIM4, IQGAP2, BUB1B, YIF1A, CCL5, HOXD1, PSMB2, PTOV1, RFC2, RGS9, NKG7, C8A, GUCY1A1, FOXO3, KIF22, GAL3ST2, EBI3, SSR1, BACH2, XRCC1, GK, CLCC1, ITGB3BP, SCARA5, MAX, PDHA2, MKRN1, FOSL2, UTP25, JMY, PDE2A, ETNK1, AFMID, BAMBI, GIMAP7, HMGN3, TTLL3, CD2AP, PSMA2, UPF2, WDR76, ADORA2A, RBFOX1, BCL2, WDR47, ARMC9, TMA16, PIK3IP1, LRIF1, PTTG1, RIT1, RANBP17, CERS6, TATDN2, DPP7, NEK3, LTAP1, CSTF2, SNTB1, LY6S, ZFAND5, SLC10A3, ANXA13, ARHGEF19, IFIH1, MED13L, NAP1L3, GTPBP2, GBP4, STX11, LPAR1, ABCF2, DYNLT3, CDKN1A, AP1B1, CARD6, MYO5C, TTLL4, G3BP1, RAB33A, CHMP4B, MYCN, RANBP10, KCMF1, HTR2B, PLAGL2, SCAI, CNDP2, AVEN, IKZF2, TBX20, TNFSF10, MIMS1, FBXO11, EMC4, UBL7, DNAAF10, KLHL24, UBL3, ANKH, PTPRZ1, UCK2, UXT, ASB3, RCL1, REEP5, HRC, CSTB, ZNF8, NDC80, ZNF493, ZFC3H1, MACC1, CCNB2, ADRA2C, UEVLD, CRIP1, EFHC1, LRP8, PTGR3, ZNF180, PLXNC1, SSPN, PDCD1, COL1A2, SERPINC1, DLC1, SECTM1, PENK, ATP5F1E, CATSPERB, SIPA1L2, EHD3, CEACAM1, FLVCR2, PPP2R1B, MRRF, TFF1, CNGA1, CASQ1, MTMR3, TBL2, SERPINB1, GNAQ, DENND2D, RPP25, PAIP2B, PARP8, CES2, VPS35L, KCNK3
Column: 41467_2021_22975_MOESM7_ESM.xlsx-4_Genesets_used-Unnamed_33
Caption: the core eTreg cell genes, including BATF, CCND2, CCR8, TNFRSF18, and VDR, (Supplementary Data **4**)  Supplementary Data 4

Genes (330): SCTR, S1PR5, ACACA, PNLIPRP1, PALLD, ADAMTS4, N4BP2, APTX, ODF2L, NUCB2, UBALD2, RAD50, RNF130, UBFD1, C11orf91, S100A10, GLIPR2, ARAP3, IL36B, ME1, MAPKBP1, RASSF2, STX7, EPAS1, PXN, LMO2, GBP7, HP, SYTL4, REPS2, TANC2, TEX2, MYADM, NXF1, JUND, GGT1, IL1RAPL1, SCN3B, ARHGAP26, CR1L, ZFYVE28, SMAP2, CAMK1, TXNIP, CAND2, KRT31, THBS1, NEFM, PSMA1, RSPO2, NMNAT1, DMD, YIF1A, SEC24C, HMGN2, CLMB, JPT2, TNIK, TM6SF1, TMEM9B, KLRC1, HOXD11, PRDM10, METRNL, APH1B, WASHC4, GUCA1A, ADH1C, LIG3, HLTF, VPS16, HPGD, EVI5, LAYN, CD47, F10, C16orf78, ATF3, C6, KIF2C, PUDP, PIKFYVE, LRRC28, ZAN, AKT2, CD27, PDGFB, ARHGEF5, INHBA, TIMCC, PARP8, NFE2L2, QSOX1, CKS1B, ADAMTS1, SARDH, SI, PLAAT4, SGSM2, ATP5PB, ANKRD6, GLS2, CRYBA1, IGFBP4, GRN, MAP3K14, CRLS1, STAT3, TTYH3, CCND2, SEH1L, IL17A, MAPK12, FOXJ2, TOLLIP, AGAP1, TRPT1, ITPKA, PAQR3, FOXB1, SSPN, FSCN1, WSB1, DIP2B, NCAPG, HELZ2, CTSW, CBR4, BBOX1, PSMB10, AKAP8L, CASP1, TAF8, SGF29, H2BC12, RSL24D1, CCR9, ATXN1, ACTR1A, PPM1F, PREB, SELL, CASP10, KCNB1, BIK, COQ2, GCNT1, ATXN3L, STX1A, DENND4C, CA2, SOX4, SSBP3, KCNQ1, ASF1A, PLEKHO1, ARID5A, WWOX, IMPDH2, MREG, PICALM, ARHGEF12, ZBTB7A, TEX12, RFX1, SOCS2, NR4A1, NSMCE1, BPIFB1, UBL3, MDFIC, PPAT, NFIX, NUAK2, DDX28, MRPL57, MAP1A, EIF3L, CYLD, ABCB10, MAL, CCNQ, EGR1, SNRPB, TRIB2, NANOS1, CNTNAP2, RNF4, PATZ1, GFRAL, PCBP1, RNF135, CORO6, TRIM59, PDP1, TFRC, IL2RB, MLF1, EIF2B1, BCL2L1, IGF2R, COL7A1, TMEM70, LINGO1, TC2N, NAP1L3, TDRP, KPNA6, FMNL3, BASP1, SLC37A1, ALDH1B1, NCAPH2, NIBAN1, RAB21, CASKIN2, HEATR3, CCR5, TPRG1L, DNAJC11, ATE1, BMS1, FAM174B, GALC, CCNB2, BCL9, CSGALNACT1, POU4F1, ZBTB46, PARP14, ARMH3, TLCD3A, PAG1, VAMP3, APPL2, SLC35D1, EOMES, ADAM11, DHRS3, NAPA, EXOC6, HERC6, H2AC17, AKAP7, EEF1D, EMC1, MIDN, FARP1, LRPPRC, GRK6, RNF43, CD81, IGSF3, CCR4, ARHGDIA, CD7, PPM1B, CLEC7A, RASIP1, IL36R, FOXP3, ADAMTS12, SEC11A, PRR12, CPLX1, TMEM140, UAP1, IL7R, RDX, SLC22A5, PREX2, BAG4, H1-5, PDE2A, USP43, BCL3, ATRN, IKZF4, REL, LCOR, GADD45A, PLCL1, BEND5, MYO9B, HGF, PLEK, ANTXR2, WDR33, NOB1, KLRG1, SLC39A14, FOXO3, NIFK, ST7L, MARCKS, RAB26, TELO2, GSK3B, ZHX3, ATP5MC1, HBA2, BEND4, STING1, ZNF799, PPP1R3F, TIMP2, GPX7, DNAJB13, PYCARD, OAS3, BCL2, HDHD5, ANXA4, ISG20, IPCEF1, BTRC, ICOS, FUT7, TSLIG3C, DNAJC14, PGK2, MAPK3, DHCR24, DPH2, CCL5, ERG28, FAM3C, IL1B, LIPF, PRDX4
Column: 41467_2021_22975_MOESM7_ESM.xlsx-4_Genesets_used-Unnamed_34
Caption: the core eTreg cell genes, including BATF, CCND2, CCR8, TNFRSF18, and VDR, (Supplementary Data **4**)  Supplementary Data 4

Paper: PMC8113485 (part 3 of 23)
